Paper: PMC7601501
Gene lists read by software from the paper's tables and supplementary files (Rummagene). Names were converted to human gene symbols, whatever the organism studied; row order is not kept.

Column: sensors-20-05741.nxml--Lebel
Caption: (scales) of affective or cognitive experience, sensory experience, and social-identity experience or behavior, respectively. **Table 14**  The question dimensions (scales) of the questions of the two indicators of system usability and writer’ experience by exploratory factor analysis using the SPSSB3B4B1B10B11B12B6B2B9B8B5B7AverageC3C5C2C7C8C9C1C4C6C10
Genes (8): C3 C7 C9 C12orf57 C2 C4A C6 C5

Column: sensors-20-05741.nxml--Label; sensors-20-05741.nxml--Indicator; sensors-20-05741.nxml--No
Genes (12): C9 C3 C2 PLEKHM1 CD80 C6 ENPP3 C12orf57 C4A C5 C7 NDUFA2
